Source: Rummagene, which extracts columns of genes from supplementary tables. Genes are given as human symbols even where the study used another organism, and not in the table's order.

Genes (11): BRIP1, DDX11, DNA2, ERCC2, MUTYH, NTHL1, POLA1, POLD1, POLE, PRIM2, RTEL1
Column: fcell-09-735678.nxml--Human
Caption: The ISCs are critical for the proper functions of all three types of enzymes (**Table 3**)  DNA metabolism enzymes with Fe/S clustersPRIM2CHLR1DNA2FANCJRTEL1XPDPOLAPOLD1POLE1MUTYHNTHL1

Paper: PMC8514734
